Source: Rummagene, which extracts columns of genes from supplementary tables. Genes are given as human symbols even where the study used another organism, and not in the table's order.

Genes (6): DIO3 UBA7 ACKR2 CENPX DIO2 MAB21L3
Column: 11024_2010_Article_9141.nxml--Unnamed_0
Caption: here, as they provide the clearest indication of where the distribution is shifting (Table **4**)  Decile shares of the top-500 universitiesD1D2D3D4D5D6D7D8D9D10Total

Paper: PMC2850525
